Paper: PMC7414858 (part 1 of 15)
Gene lists read by software from the paper's tables and supplementary files (Rummagene). Names were converted to human gene symbols, whatever the organism studied; row order is not kept.

Column: 41467_2020_17405_MOESM8_ESM.xlsx-BM22_DE_CERJ-Unnamed_1
Caption: additional brain regions in the MSBB dataset, the superior temporal gyrus (BM22, Supplementary Data **5**)  Supplementary Data 5
Genes (861): AAGAB, AASDHPPT, ABCB10, ABCC6, ABCE1, ABHD10, ABI2, ABRACL, ABRAXAS1, ACAT1, ACIN1, ACP1, ACSL4, ACTN4, ACTR10, ACTR6, ADA, ADCYAP1, ADSS2, AFG3L2, AGFG2, AGL, AKT2, ALG2, ALG8, ALKBH8, AMN1, ANAPC13, ANKFY1, ANKHD1, ANKHD1-EIF4EBP3, ANKMY2, ANKRD11, ANKRD46, ANXA7, AP1AR, AP3S1, APMAP, APPBP2, AQP11, ARAP1, ARF5, ARHGAP27, ARHGEF10, ARHGEF17, ARID1A, ARID1B, ARL1, ARL6, ARL6IP1, ARMC1, ARMC10, ARMCX1, ARPC5L, ASAH2B, ASNS, ASXL1, ATAD1, ATE1, ATF7, ATG16L2, ATOH7, ATP11A, ATP5F1A, ATP5F1C, ATP5MC1, ATP5MG, ATP5MK, ATP5PB, ATP5PD, ATP6AP2, ATP6V1A, ATP6V1D, ATP6V1E1, ATP6V1G1, ATP6V1H, ATRN, AZI2, AZIN1, B3GALNT1, BAZ1B, BBS7, BCAP29, BCAS2, BCL9, BEX1, BEX2, BEX3, BEX4, BEX5, BHLHE22, BLOC1S2, BLOC1S6, BMP1, BNIP3, BNIP3L, BORCS7, BPGM, BPHL, BPNT2, BPTF, BRD4, BRIX1, BRMS1L, BTC, BTF3L4, BZW1, C10orf88, C11orf58, C15orf61, C15orf62, C17orf58, C17orf75, C18orf32, C19orf44, C1D, C2orf69, C2orf80, C3orf62, C3orf80, C5orf22, C6orf120, C8orf58, CALM2, CAMK4, CAMLG, CAPZA2, CARD8, CARS2, CASC3, CASD1, CBX3, CC2D1B, CCDC28A, CCDC43, CCDC73, CD22, CDC123, CDC25B, CDC40, CDC42, CDC42SE2, CDC50A, CDC7, CDK18, CDK7, CDKL3, CDKN2D, CDO1, CENPH, CENPS-CORT, CEP15, CEP20, CEP250, CFAP53, CHCHD1, CHCHD2, CHML, CHMP2B, CHMP5, CHRNA5, CIMIP2B, CISD1, CLCN3, CLDN15, CLGN, CLK2, CMAS, CMC1, CMSS1, CMTM3, CNEP1R1, CNOT3, CNOT7, CNTN1, COA7, COBL, COG6, COPRS, COPS4, COPS8, COQ10B, COQ3, COX11, COX16, COX5B, COX6C, COX7A2, CPM, CREBBP, CROT, CTDSP2, CUL2, CXADR, CXXC1, CYP4X1, DACH2, DCDC2, DCHS2, DCTN6, DDHD2, DDTL, DDX1, DDX18, DDX25, DGKE, DHX34, DIDO1, DIS3L2, DLAT, DLD, DMAC1, DNAAF8, DNAJA2, DNAJB14, DNAJB9, DNAJC10, DNAJC19, DNAJC24, DNM1L, DNMBP, DOK3, DOT1L, DPP8, DPP9, DST, DSTN, DTD1, DUS4L, DUSP18, DYNC1LI1, DYNC2LI1, DYNLT3, DYSF, EBNA1BP2, ECHDC1, EDA2R, EEF1AKMT2, EHMT1, EID1, EID2, EID2B, EIF2A, EIF2B3, EIF2S1, EIF3M, EIF4A2, ELOC, ELP2, ENOPH1, ENY2, EPCIP, EPS15, ERH, ERLEC1, ERV3-1, ERVH48-1, ESD, ETFBKMT, ETV1, ETV4, EXOC1, FAM107A, FAM162A, FAM174A, FAM193A, FAM199X, FAM204A, FAM3C, FARSB, FASTKD3, FBH1, FBXL17, FBXO4, FGF17, FGFRL1, FH, FLI1, FSCN3, FUCA1, FUNDC1, FYCO1, G3BP2, GABRA6, GALNS, GDAP1, GFAP, GGCT, GGH, GHITM, GJA9, GLO1, GLOD4, GLRX2, GLT8D1, GMFB, GNA12, GOLGA7B, GOLT1B, GON4L, GOPC, GPATCH2, GPM6A, GPRASP2, GRIN3B, GSKIP, GSTA4, GTF2H1, GTF2H5, GTF2IRD1, GULP1, HACL1, HCCS, HDAC4, HIGD1A, HIKESHI, HINT1, HIP1, HIPK2, HLTF, HMBOX1, HMCES, HMGB1, HMGCLL1, HNRNPH2, HNRNPK, HSD17B11, HSDL1, HSPA13, IER3IP1, IFT52, IFT70A, IGF1R, IKBKB, IKZF4, IL10RA, IL18BP, IL3RA, IMPACT, ING5, IQCB1, IREB2, ITFG1, ITPA, ITPKB, ITPR3, JAZF1, KBTBD4, KBTBD6, KCNAB1, KCNT2, KDM8, KGD4, KIAA0930, KIAA1958, KIF1C, KIFBP, KLHDC2, KLHDC9, KLHL12, KLHL42, KMT2C, KMT5A, KRABD5, KSR1, KYAT3, LAIR1, LAMTOR3, LANCL2, LCLAT1, LDHB, LHX4, LIN54, LIN7B, LNPK, LOC107984876, LOXL2, LPIN1, LRP11, LRPPRC, LRRC37B, LRRC40, LYRM9, LZTR1, M6PR, MACF1, MACROD2, MAD2L1, MAGEH1, MAK16, MAML1, MAP10, MAP3K3, MAP4K4, MARCHF5, MAT2B, MAVS, MBTPS2, MCF2L, MCTS1, MDH1, MDP1, MEAF6, MED12, MED4, MED7, MFSD12, MGST3, MICAL3, MICB, MIGA1, MKRN1, MLXIP, MMADHC, MOB4, MOCS2, MOCS3, MORN3, MOV10, MPC2, MRPL3, MRPL39, MRPS10, MRPS18C, MRPS23, MRPS33, MRPS35, MRPS9, MS4A14, MTCH2, MTHFR, MTMR6, MTMR7, MTMR9, MTPN, MTREX, MTX2, MTX3, MXD4, MYCBP, MYH9, MYO18A, MYO9B, MZT1, MZT2B, NAA20, NADSYN1, NAE1, NAP1L5, NAPG, NARS1, NAV1, NAV2, NBEAL2, NCKAP5, NCOA6, NDC1, NDFIP1, NDFIP2, NDRG1, NDUFA1, NDUFA12, NDUFA2, NDUFA5, NDUFA9, NDUFAB1, NDUFAF1, NDUFB1, NDUFB3, NDUFB6, NDUFC2, NDUFC2-KCTD14, NDUFS4, NDUFV2, NEK10, NEUROD6, NFASC, NFATC3, NFIC, NFU1, NIPBL, NIPSNAP3B, NIT2, NKIRAS1, NME5, NRIP1, NSMCE2, NSUN3, NT5C3A, NTN4, NUCKS1, NUDT12, NUDT21, NUFIP1, NUMA1, NUP188, NUTM2G, OAT, OBI1, OCIAD1, OCIAD2, OLA1, OPA1, OSBPL8, OSTN, OXSM, PACRGL, PAM, PAPSS1, PARL, PARVG, PCDH20, PCGF6, PCMT1, PDCD10, PDCD5, PDCD6, PDHB, PDIK1L, PDPR, PEBP1, PET117, PEX11B, PEX7, PFDN4, PFKFB4, PGAM4, PGRMC1, PHACTR4, PHF14, PHF19, PIGB, PIGK, PIH1D2, PIK3R5, PIMREG, PITHD1, PJA2, PKIA, PKIB, PLAA, PLAGL2, PLAT, PLCG1, PLEKHB2, PLEKHM1, PLOD1, PLPP6, PLRG1, PLXNB2, PLXNC1, PMPCB, POLB, POLR1F, POLR1G, POLR2B, POLR2K, POLR3D, POLR3F, POT1, PPA2, PPEF1, PPFIBP2, PPIL3, PPP1CB, PPP1R2, PPP1R2B, PPP2CA, PPP2R5C, PPP4R4, PPP6C, PRDX3, PRKAA2, PRKAR1A, PRKRA, PRMT3, PRMT6, PRMT9, PRPF4, PRPS1, PSMA1, PSMA2, PSMA4, PSMA5, PSMA6, PSMB7, PSMC1, PSMC6, PSMD1, PSMD10, PSMD14, PSMD7, PSMG1, PSMG4, PSRC1, PTAFR, PTBP2, PTPMT1, PTS, PVRIG, PWP1, QRICH2, RAB11A, RAB18, RAB1A, RAB2A, RAB39B, RAB3GAP2, RAB42, RAB5A, RAB6A, RABGEF1, RAD17, RALGAPA2, RAN, RANBP1, RANBP6, RBM11, RBM19, RBM24, RBX1, RCN2, REXO4, RFC3, RFK, RHEBL1, RLIG1, RLIM, RNASEH1, RNF128, RNF14, RNF146, RNF213, RNMT, RPL28, RPL39L, RRAGB, RSL24D1, RSPH10B, RTCA, RTN4IP1, RUFY3, RUNDC3B, RWDD2A, SAMD4A, SAR1A, SARAF, SAV1, SCAMP1, SCFD1, SCG3, SCN7A, SCOC, SCP2, SDHB, SEC23A, SEL1L, SELENOT, SERINC1, SERINC3, SERPINI1, SETD2, SIGLEC8, SIKE1, SIRPB2, SIRT7, SKP1, SLC22A23, SLC25A17, SLC25A3, SLC25A39, SLC25A40, SLC25A46, SLC30A4-AS1, SLC30A9, SLC35A1, SLC35B1, SLC39A10, SLC7A7, SLFNL1, SLIRP, SMARCC1, SMG5, SMG9, SMIM14, SMIM15, SMIM19, SNRPB2, SNRPD1, SNRPE, SNX4, SOD1, SPATA33, SPCS1, SPCS3, SPECC1, SPECC1L, SPEN, SPIN1, SPIN3, SPINT2, SPRYD7, SRCAP, SRP54, SRP72, SRP9, SRRM2, SRSF2, SSBP1, SSH1, SSH2, STOML1, STRAP, STT3B, STX12, STX7, SUB1, SUCLA2, SUMO1, SUMO2, SVIP, SYNE3, SYTL3, TAC1, TADA1, TAF5, TAF9, TAF9B, TASP1, TBC1D32, TBCC, TBL1X, TCEAL1, TCEAL7, TFEB, TIMM17A, TIPE3, TIPRL, TJAP1, TM2D3, TM9SF2, TMA16, TMA7, TMCO1, TMEM106B, TMEM126A, TMEM126B, TMEM128, TMEM14A, TMEM14B, TMEM150C, TMEM167B, TMEM17, TMEM242, TMEM33, TMEM65, TMEM68, TMEM9, TMX3, TMX4, TNIP1, TOMM20, TOMM70, TOP2B, TOPBP1, TPP1, TRAF3IP2, TRAPPC13, TRAPPC3, TRAPPC6B, TREM2, TRIM14, TRIM23, TRIM52, TRMT10B, TRMT10C, TRPC1, TRRAP, TRUB1, TSN, TSNAX, TSPYL5, TTC19, TTC28, TTC5, TTC8, TUSC3, TXN, TXNDC9, UBE2E1, UBE2E3, UBE2T, UBE3B, UBLCP1, UBXN8, UCHL5, UCKL1, UCP3, UFM1, UNC50, UQCRC2, UQCRFS1, UQCRQ, USP33, UTP11, UTP15, UTP18, VAMP7, VAPA, VBP1, VCPIP1, VDAC1, VDAC2, VDAC3, VMA21, VMA22, VPS37A, VPS4B, VTA1, WASF2, WBP1L, WDR17, WDR36, WDR54, WDR5B, WDR89, WDTC1, WNK1, XK, XRCC5, YEATS4, YTHDF2, YWHAZ, ZBED4, ZBED6, ZBTB6, ZC3H15, ZC3H18, ZCCHC12, ZDHHC11B, ZDHHC17, ZFHX2, ZMIZ1, ZMYND8, ZNF182, ZNF19, ZNF202, ZNF23, ZNF25, ZNF276, ZNF37A, ZNF449, ZNF532, ZNF646, ZNF70, ZNF711, ZNF785, ZRANB3, ZSWIM8, ZWILCH, ZXDC

Column: 41467_2020_17405_MOESM8_ESM.xlsx-BM22_DE_CERJ_defvsctl-Unnamed_1
Caption: additional brain regions in the MSBB dataset, the superior temporal gyrus (BM22, Supplementary Data **5**)  Supplementary Data 5
Genes (232): ABI2, ACTR10, ADCYAP1, AGFG2, AMN1, ANAPC13, ANKFY1, ANKMY2, ANXA7, AP3S1, ARAP1, ARHGAP27, ARL6IP1, ARPC5L, ASNS, ATAD1, ATOH7, ATP5PD, ATP6AP2, BEX2, BEX3, BEX4, BEX5, BMP1, BPGM, BPNT2, BRMS1L, C10orf105, C15orf61, C2orf69, C3orf80, C4B, C5orf22, C8orf58, CAMLG, CASC3, CC2D1B, CCDC73, CD200, CDC40, CDH23, CFI, CHST6, CMAS, CMTM3, CNOT7, CNPY3, COPS4, COPZ2, CPM, CRH, CROT, CXXC1, DACH2, DCHS2, DDX25, DLD, DNAJC19, DRC2, DYNC1LI1, DYNC2LI1, DZIP3, EID2, EID2B, EIF2B3, EIF2S1, ENPP5, EPCIP, ERLEC1, ETFBKMT, ETV1, FAM162A, FARSB, FGR, FH, FLI1, FYCO1, GABRA2, GABRA6, GDAP1, GFAP, GGCT, GHITM, GIMAP4, GLOD4, GOLT1B, GPM6A, GSDMD, GSKIP, GSTA4, HACL1, HIPK2, HMBOX1, HNRNPH2, IKBKB, IL10RA, IL18BP, IL3RA, IQCB1, ITFG1, ITPA, ITPKB, ITPR3, ITPRIP, KCNAB1, KCNT2, KIFBP, KLHL12, LCLAT1, LNPK, MAGEH1, MAP3K3, MAS1, MAVS, MCM7, MCTS1, MEAF6, MED12, MED4, MGAT1, MICB, MOV10, MOXD1, MRPL39, MS4A14, MS4A7, MTPN, MTX3, MYO18A, NAA20, NARS1, NBEAL2, NDC1, NDUFA5, NDUFAB1, NDUFAF1, NDUFS4, NES, NEUROD6, NIT2, NPY2R, NT5C3A, NUFIP1, NUMA1, OPA1, OSTN, OTOGL, PADI2, PARVG, PET117, PJA2, PLA1A, PLAT, PLCE1, PLEKHB1, PLXDC2, PLXNB2, PLXNC1, PPEF1, PPIL3, PPP1R2, PPP1R2B, PPP2CA, PRELP, PSMA5, PSMD14, PTAFR, PTPRQ, RAB11A, RAB2A, RAB3GAP2, RABGEF1, RAMP3, RBM24, RFC3, RGS7, RNF128, RRAGB, RTN4IP1, SAMD4A, SARAF, SCAI, SCFD1, SCG3, SEMA3F, SIGLEC8, SIRPB2, SLC25A39, SLC37A2, SLC7A7, SMIM14, SPIN3, SRP72, SRSF12, ST6GAL2, SUB1, SYNE3, SYTL3, TAC1, TASP1, TBC1D32, TCEA3, TLN1, TMA16, TMEM126B, TNS2, TOR4A, TREM2, TRMT10C, TRPC1, TRUB1, TSSK3, TXN, TXNDC9, UBE2E3, UBLCP1, UBXN8, UCHL5, UCKL1, UQCRC2, VAMP5, VDAC2, VGF, VTA1, WDR36, WNT10B, YWHAZ, ZCCHC12, ZDHHC23, ZNF70, ZNF711, ZRANB3

Column: 41467_2020_17405_MOESM8_ESM.xlsx-BM22_DE_NP_1_defvsctl-Unnamed_1
Caption: additional brain regions in the MSBB dataset, the superior temporal gyrus (BM22, Supplementary Data **5**)  Supplementary Data 5
Genes (1451): A2M, A4GALT, AAGAB, AASDHPPT, ABCA2, ABCB10, ABCC12, ABCC6, ABCD4, ABI2, ABI3, ABRACL, ACAN, ACIN1, ACP1, ACSF2, ACSL6, ACSS2, ACTMAP, ACTN4, ACTR10, ACTR2, ADA, ADAM32, ADAMTS1, ADAMTS2, ADAMTS3, ADAMTSL3, ADARB2, ADCYAP1, ADGRB3, ADGRG6, ADRA1D, ADRB2, ADTRP, AEBP1, AFAP1L1, AFF1, AFG3L2, AGFG2, AGGF1, AGK, AGL, AHNAK, AKAP11, AKAP5, AKT1S1, AKT2, ALAD, ALKBH8, ALOX5, AMN1, ANAPC10, ANAPC13, ANKFY1, ANKMY2, ANKRD23, ANKRD40, ANKRD42, ANLN, ANO2, ANO3, ANO5, ANO6, ANXA7, AP3M2, AP3S1, APLN, APOBR, APOC1, APOD, APOL1, APOL3, AQP11, ARAP1, ARHGAP17, ARHGAP23, ARHGAP27, ARHGAP30, ARHGAP31, ARHGAP45, ARHGEF1, ARHGEF10, ARHGEF10L, ARHGEF37, ARHGEF40, ARHGEF6, ARL1, ARL11, ARL4C, ARL6, ARL6IP1, ARMC1, ARMC10, ARMCX5, ARMH4, ARPC1B, ARPC5L, ARSI, ASAH2B, ASCC2, ASNS, ATAD1, ATE1, ATF6B, ATF7, ATG16L2, ATL1, ATL2, ATOH7, ATP11A, ATP2C1, ATP5F1A, ATP5F1B, ATP5F1C, ATP5IF1, ATP5MC1, ATP5MG, ATP5PB, ATP5PD, ATP6AP2, ATP6V1A, ATP6V1C1, ATP6V1D, ATP6V1E1, ATP6V1G1, ATP6V1H, ATPAF1, ATR, ATRN, ATXN7L3B, AVL9, AZI2, B2M, B4GALT1, BACE2, BBS7, BCAS2, BCL6B, BEX1, BEX2, BEX3, BEX4, BEX5, BLMH, BLOC1S2, BLOC1S6, BMF, BMP1, BMPER, BNC2, BNIP3, BOK, BOLA3, BORCS7, BPGM, BPNT2, BRAF, BRINP3, BRMS1L, BST2, BTBD10, BTBD8, BTF3L4, BTN3A1, BTN3A2, BTN3A3, BZW2, C10orf105, C10orf88, C10orf90, C15orf61, C15orf62, C17orf58, C19orf44, C1QTNF5, C1orf87, C2orf68, C2orf69, C2orf80, C3, C3orf80, C4A, C4B, C5orf22, C8orf58, C9orf72, CA4, CACNA2D1, CALM2, CAMK4, CAMLG, CAND1, CAP2, CAPG, CAPS, CARD8, CASC3, CASP1, CASP10, CASP4, CASP7, CAVIN1, CBLN4, CBS, CC2D1B, CCDC102A, CCDC110, CCDC25, CCDC43, CCDC73, CCKBR, CCNB1, CCSER1, CCSER2, CD180, CD200, CD22, CD33, CD37, CD44, CD68, CD74, CD81, CD84, CD86, CD99, CDA, CDC40, CDC42EP2, CDC42SE2, CDC7, CDH10, CDH13, CDH23, CDH9, CDK18, CDK7, CDKL3, CDKN2C, CDKN2D, CDO1, CDR2, CEBPA, CENPB, CENPS-CORT, CEP15, CFAP36, CFAP53, CFHR1, CFI, CFLAR, CGREF1, CHCHD7, CHGB, CHL1, CHML, CHN1, CHP1, CHRDL1, CHRNA5, CHST6, CIAPIN1, CIITA, CISD1, CKAP5, CLDN15, CLEC17A, CLEC2B, CLGN, CLK3, CLMN, CLN3, CLTC, CMAS, CMSS1, CMTM3, CNEP1R1, CNIH3, CNKSR3, CNN2, CNNM3, CNOT7, CNPY2, CNPY3, CNTN1, COA7, COBL, COG6, COL12A1, COL24A1, COL25A1, COL26A1, COL8A2, COMT, COP1, COPRS, COPS4, COPS8, COPZ2, COQ3, CORO1B, CORT, COX5B, COX6C, CPM, CPVL, CR1, CREB3L2, CRH, CRMP1, CROT, CRTAP, CRYM, CSF1, CSF3R, CSK, CSMD3, CSNK2A1, CSRP1, CSTF3, CTDSP2, CTSS, CTSZ, CUL2, CUL3, CXCR6, CXXC1, CYB561A3, CYCS, CYFIP1, CYP27A1, CYP39A1, CYP4X1, CYREN, CYTIP, DAAM2, DACH2, DAZAP1, DCBLD1, DCHS2, DCLRE1A, DDHD1, DDHD2, DDR2, DDX1, DDX10, DDX25, DENR, DGKB, DGKH, DIPK2B, DLAT, DLD, DLG3, DLGAP1, DLL4, DMPK, DMRTC1, DMXL1, DMXL2, DNAJA2, DNAJB14, DNAJC18, DNAJC19, DNAJC24, DNM1L, DNM2, DNM3, DOCK1, DOCK2, DOK1, DOK3, DOP1A, DPP10, DPP6, DPP8, DRC2, DRGX, DTD1, DTNA, DTX3L, DYNC1I1, DYNC1LI1, DYNC2LI1, DYNLT3, DYSF, DZIP3, EBNA1BP2, ECE1, ECSCR, EDA2R, EDEM1, EEF1D, EEIG2, EFHD1, EFNA1, EFR3B, EHBP1, EHD1, EHD2, EHMT1, EID2, EID2B, EIF2B3, EIF2S1, EIF3M, ELP2, EMP3, ENOPH1, ENPP5, EPB41, EPCIP, EPHA5, EPHB4, EPHX1, EPS15, ERBB4, ERICH3, ERLEC1, ESAM, ETFBKMT, ETV1, EXO5, EXOC6, FAM107A, FAM111A, FAM131A, FAM135A, FAM162A, FAM174A, FAM199X, FAM3C, FAM81A, FAR2, FARSB, FASTKD3, FBXL2, FBXW7, FCGBP, FCGR2A, FCGR2C, FCGRT, FCHO1, FERRY3, FES, FFAR4, FGF1, FGF13, FGFRL1, FGR, FH, FKBP1B, FKBP3, FLI1, FLNB, FMNL3, FMR1, FOS, FOXJ1, FOXM1, FOXO4, FPR3, FREM3, FUNDC1, FXYD3, FXYD5, FYB1, FYCO1, G3BP2, GAB2, GAB3, GABARAPL1, GABRA2, GABRA6, GAD1, GAD2, GALNS, GALNT15, GAP43, GAPT, GARRE1, GBP1, GBP2, GBP4, GDA, GDAP1, GFAP, GFM1, GFPT1, GGCT, GGNBP2, GHITM, GIMAP2, GIMAP4, GIMAP5, GIMAP6, GLIPR2, GLOD4, GLT1D1, GLT8D2, GLTP, GMPR, GNA12, GNL3, GOLT1B, GOPC, GPATCH2, GPM6A, GPRASP1, GPRASP2, GPRC5B, GPSM3, GPX2, GRIA2, GRIA4, GRM8, GRN, GRPEL2, GSDMD, GSK3B, GSKIP, GSN, GSTA4, GTF2H1, GTF2H3, GTF2IRD1, GTPBP1, GYPC, H1-3, H2AC11, H2AC12, H2AJ, H2BC21, H2BC3, HACE1, HACL1, HARS1, HAUS5, HCCS, HCLS1, HCRTR2, HDAC7, HDGF, HEATR5B, HECTD2, HEXD, HEY1, HIGD1A, HIGD1B, HIP1, HIP1R, HIPK2, HLA-A, HLA-B, HLA-C, HLA-DMA, HLA-DMB, HLA-DOA, HLA-DPA1, HLA-DPB1, HLA-DRA, HLA-DRB1, HLA-E, HLA-F, HMBOX1, HMCES, HNRNPH2, HPN, HPRT1, HPSE, HSPA13, HSPB1, HSPB8, HTR3B, HTR4, IARS1, ICA1, ICA1L, ICAM2, ID3, IER3IP1, IFI16, IFI30, IFI35, IFIH1, IFITM1, IFITM2, IFITM3, IFTAP, IGF1R, IKBKB, IKZF1, IL10RA, IL13RA1, IL17RA, IL18, IL18BP, IL1RAPL2, IL3RA, IL6R, INPP5D, INTS11, IPO5, IQCB1, IQCJ, IQGAP1, IREB2, IRF1, IRF2, IRF5, IRGQ, ISG20, ITFG1, ITGAL, ITGAM, ITGAX, ITGB1, ITGB2, ITGB7, ITPA, ITPKB, ITPR3, ITPRID2, ITPRIP, JAKMIP1, JAZF1, KATNIP, KBTBD8, KCNAB1, KCNB2, KCNE3, KCNF1, KCNIP4, KCNN2, KCNT2, KDM1A, KGD4, KHNYN, KIAA0930, KIAA1755, KIAA1958, KIF13A, KIF17, KIF1C, KIF3A, KIF6, KIFAP3, KIFBP, KLC1, KLHL12, KLHL42, KLHL6, KRABD5, KRAS, KYAT3, LAIR1, LAMB1, LAMB2, LAMTOR3, LANCL2, LAPTM5, LAT2, LCLAT1, LCN12, LDHB, LDLRAP1, LEF1, LETMD1, LGALS3BP, LGALS9, LIG4, LILRA4, LILRB2, LIN7A, LIN7B, LIPE, LLGL1, LMNA, LNPK, LOC107984876, LOXL2, LRCH3, LRP10, LRP11, LRP5, LRPPRC, LRRC25, LRRC39, LRRC40, LRRC46, LRRC49, LRRC53, LSP1, LTBP3, LTBR, LTF, LYL1, LYRM9, LZTS2, MACROD1, MACROD2, MAD2L1, MAGEH1, MAK16, MAL2, MAML1, MAN2A1, MAP10, MAP1LC3A, MAP2K7, MAP3K11, MAP3K3, MAP4K4, MAPK8, MAPK9, MAPKAPK2, MARCHF5, MARK1, MAS1, MAVS, MBOAT1, MBTPS2, MCM7, MCTS1, MDH1, MDP1, ME3, MEAF6, MECOM, MED12, MED12L, MED4, MED7, MEIS3, METAP1, METTL24, MFNG, MFRP, MFSD12, MGAT1, MICA, MICALL1, MICB, MID1IP1, MIGA1, MINDY1, MIX23, MKKS, MLIP, MLKL, MLXIP, MMP14, MMP2, MMRN1, MOB3C, MOV10, MOXD1, MPC2, MPHOSPH6, MPPED2, MRGPRF, MRPL3, MRPL35, MRPL39, MRPL50, MRPS10, MRPS25, MRPS35, MS4A14, MS4A6A, MS4A7, MSC, MSN, MSR1, MTCH2, MTMR6, MTMR7, MTMR9, MTPN, MTSS2, MTX2, MTX3, MXD4, MYCBP2, MYH9, MYO15B, MYO18A, MYO1C, MYO1E, MYO1F, MYO5B, MYO9B, MYOF, NAA20, NACC2, NADSYN1, NAE1, NAGK, NAP1L2, NAP1L3, NAP1L5, NAPG, NARS1, NBEA, NBEAL2, NCALD, NCF2, NCKAP1, NCKAP1L, NCKAP5, NCOA6, NDC1, NDFIP1, NDRG1, NDST3, NDUFA1, NDUFA12, NDUFA5, NDUFA9, NDUFAB1, NDUFAF1, NDUFAF4, NDUFAF7, NDUFB3, NDUFB6, NDUFS4, NDUFV2, NECAP2, NEK10, NELL1, NES, NETO1, NEUROD6, NF1, NFASC, NFATC1, NFATC2, NFATC3, NFKB1, NFKB2, NFU1, NHERF2, NHSL1, NIBAN2, NIPSNAP1, NIPSNAP3B, NIT2, NKIRAS1, NLRC5, NME5, NMUR2, NOL12, NOL4, NOS3, NOTCH4, NPFF, NPNT, NPY2R, NRCAM, NRIP1, NRIP3, NRN1, NRSN1, NRXN1, NSUN3, NT5C3A, NTN4, NTPCR, NUDT21, NUFIP1, NUMA1, NUP50, NUPR1, NUTM2G, NWD1, NXPH1, OAS1, OAS2, OBI1, OCA2, OCIAD1, OCIAD2, OLA1, OLFM1, OLFM3, OPA1, ORAI1, ORAI3, OSBP, OSTN, OTOGL, OTUD7B, OXCT1, OXR1, P4HA3, PACRGL, PACS2, PADI2, PAFAH1B1, PAK1, PAK1IP1, PAK3, PAK4, PAM, PARP10, PARP11, PARP12, PARP14, PARP4, PARP9, PARVG, PBXIP1, PCDH20, PCDH8, PCDHAC1, PCGF6, PCMT1, PCSK1, PCYOX1L, PDCD6, PDE10A, PDZD11, PEG3, PET117, PEX11B, PFKFB4, PFKM, PFN2, PGAM1, PGAM4, PGAP6, PGF, PGGHG, PGLS, PGS1, PHACTR4, PHF14, PHF19, PHF2, PHLPP1, PHYHD1, PI16, PIAS4, PIK3AP1, PIK3R1, PIK3R4, PIK3R5, PIMREG, PITPNB, PJA2, PLA1A, PLAAT4, PLAT, PLCB1, PLCE1, PLCG2, PLCH1, PLEKHA4, PLEKHA7, PLEKHB1, PLOD1, PLOD3, PLPPR4, PLPPR5, PLXDC2, PLXNB1, PLXNB2, PLXNB3, PLXNC1, PMS2, PNMA5, POLDIP3, POLR3F, PPEF1, PPFIA2, PPFIBP2, PPIL3, PPIP5K2, PPME1, PPP1R13L, PPP1R18, PPP1R2, PPP1R2B, PPP2CA, PPP2R5C, PPP2R5E, PPP4R4, PRELP, PREX1, PRKAA2, PRKCH, PRKCSH, PRKN, PRKX, PRMT9, PROCR, PRPF18, PRR29, PSMA5, PSMB7, PSMB8, PSMB9, PSMD1, PSMD14, PSMD7, PSMG1, PSRC1, PSTPIP1, PTAFR, PTBP1, PTCD2, PTGFRN, PTPN3, PTPRC, PTPRQ, PTPRR, PTRH2, PTTG1IP, PURG, PVRIG, PXDC1, PXN, PYCARD, PYROXD2, RAB11A, RAB11FIP2, RAB14, RAB1A, RAB2A, RAB39B, RAB3B, RAB3GAP1, RAB3GAP2, RAB42, RAB6A, RAB9B, RABGEF1, RAMP3, RAN, RANBP1, RANBP3, RANBP6, RAPGEF4, RARG, RASAL3, RASGRP3, RASSF9, RB1CC1, RBCK1, RBM19, RBM24, RBMS2, RBP4, RDH14, REEP4, RELA, RELL1, REPIN1, RFC3, RFC5, RFX2, RGL2, RGL3, RGS17, RGS3, RGS4, RGS7, RHEBL1, RHOG, RIMS1, RIMS2, RIOK1, RLIM, RNF128, RNF14, RNF146, RNF166, RNF175, RNF213, RNF34, RNH1, RNMT, ROBO2, ROCK2, ROM1, RPAP3, RPS6KA1, RPS6KA6, RPSA2, RRAGB, RRAS, RRBP1, RREB1, RSL24D1, RSPH10B, RTCA, RTN4IP1, RUFY3, RWDD2A, RXFP1, S100A10, S100A4, SALL1, SAMD4A, SAMD9L, SAMHD1, SAMSN1, SARAF, SASH3, SCAI, SCAMP2, SCARB1, SCFD1, SCG2, SCG3, SCN2A, SCRIB, SEC22A, SEC61A2, SELL, SEMA3F, SERPINA3, SERPINA5, SERPINB6, SERPING1, SERPINI1, SERTAD3, SERTM1, SGIP1, SH2D5, SH3RF1, SHKBP1, SHOC2, SHROOM1, SHROOM4, SIDT1, SIGIRR, SIGLEC1, SIGLEC8, SIKE1, SIPA1, SIRPB2, SIRT2, SKIC3, SKP1, SLC15A3, SLC19A3, SLC25A12, SLC25A14, SLC25A17, SLC25A3, SLC25A39, SLC25A40, SLC26A6, SLC2A9, SLC30A9, SLC35B4, SLC37A2, SLC38A10, SLC39A10, SLC45A3, SLC4A1AP, SLC4A2, SLC52A3, SLC6A12, SLC7A7, SLC8A3, SLFN12, SLFNL1, SMAP1, SMARCC1, SMG5, SMG8, SMIM14, SMS, SMTN, SMYD3, SNCA, SNRPD1, SNX20, SORCS3, SOWAHB, SOX10, SOX13, SP1, SP100, SPATA13, SPATA31H1, SPECC1, SPEF1, SPI1, SPIN1, SPIN3, SPN, SPP1, SPRYD7, SQOR, SRGAP1, SRGN, SRP72, SRPK3, SRSF12, SSB, SSH2, SST, ST18, ST6GAL2, ST6GALNAC3, ST6GALNAC5, STARD9, STAT4, STAT5A, STOML1, STRAP, STX12, STX7, STXBP5, STXBP5L, STXBP6, SUB1, SUCLA2, SUFU, SUN2, SUPV3L1, SVOP, SWAP70, SYDE1, SYK, SYNE2, SYNE3, SYNGR2, SYNGR3, SYP, SYTL2, SYTL3, SYTL5, TAC1, TACC3, TADA1, TAF5, TAF9, TAFA1, TAGLN2, TANC1, TAP1, TASP1, TAX1BP1, TAX1BP3, TBC1D2, TBC1D2B, TBL1X, TBXAS1, TCAF1, TCEA3, TCEAL1, TCEAL5, TCERG1, TCF12, TCF3, TCIRG1, TCN2, TDRKH, TERF2IP, TFEB, TGFBI, TGFBR2, TGIF1, TGM2, THEMIS2, THOC3, THYN1, TIE1, TIMM17A, TINAGL1, TIPE3, TIPRL, TJAP1, TLK1, TLN1, TLR5, TLR7, TLR8, TM2D3, TM4SF18, TMC6, TMC8, TMEM119, TMEM126B, TMEM140, TMEM150A, TMEM150C, TMEM178A, TMEM242, TMEM68, TMX3, TNFRSF10D, TNFRSF11A, TNFRSF12A, TNFRSF1B, TNIP1, TNS1, TNS2, TNXB, TOM1L1, TOMM70, TOP2B, TOPBP1, TOR1AIP2, TOR4A, TP53I3, TPMT, TRAF1, TRAF3IP2, TRAPPC11, TRAPPC13, TRAPPC6B, TREM2, TRIM14, TRIM21, TRIM22, TRIM23, TRIM33, TRIM37, TRIM38, TRIM47, TRIM5, TRIM56, TRIP6, TRMT10C, TRMT5, TRPC1, TRRAP, TRUB1, TSC22D4, TSNAX, TSPAN7, TSPO, TSPYL5, TSSK3, TTC13, TTC19, TTC3, TTC39B, TTC7A, TTC8, TUBB2A, TUBB3, TULP3, TUSC3, TXN, TXNDC9, TYROBP, TYW2, UBA5, UBA7, UBE2E3, UBE2N, UBE2T, UBE2V2, UBE3C, UBLCP1, UBR1, UBR3, UBXN8, UCHL5, UCKL1, UNC13C, UNC5B, UPRT, UQCRC2, UQCRFS1, USO1, USP25, USP33, USP54, UTP11, UTP18, VAMP5, VAPA, VASP, VAT1, VCPIP1, VCPKMT, VDAC1, VDAC2, VDAC3, VGF, VIP, VMAC, VNN1, VNN2, VPS37A, VTA1, VWA1, VWA2, VWC2, WASF2, WASL, WBP1L, WDR12, WDR17, WDR36, WDR47, WDR7, WIF1, WLS, WNK3, WNT10B, WSB2, WWC3, WWTR1, XAF1, XRCC3, YARS1, YWHAZ, ZBBX, ZBED6, ZBTB20, ZBTB47, ZBTB5, ZC3H10, ZC3H15, ZC3H18, ZCCHC12, ZCCHC24, ZDHHC23, ZFHX2, ZFHX3, ZFP36, ZFP36L1, ZFP36L2, ZFP69B, ZIK1, ZNF19, ZNF215, ZNF222, ZNF223, ZNF23, ZNF25, ZNF276, ZNF532, ZNF554, ZNF580, ZNF621, ZNF646, ZNF70, ZNF711, ZRANB3, ZW10, ZWILCH
